Gene lists read by software from the paper's tables and supplementary files (Rummagene). Names were converted to human gene symbols, whatever the organism studied; row order is not kept.

Genes (1095): ABAT ABCA1 ABCA3 ABCC2 ABCD3 ABCD4 ABCG1 ABHD6 ABR ACER2 ACOT11 ACOT7 ACP2 ACSL1 ACTA2 ACTG2 ACTN1 ACYP2 ADAM12 ADAM8 ADCY9 ADGRG1 ADH7 ADISSP ADORA2B AFF1 AGAP1 AGO2 AGRN AGRP AHCYL2 AHNAK AIFM1 AKAP12 AKR1B1 AKR1B10 AKT2 AKTIP ALCAM ALDH1A3 ALDH4A1 ALDH7A1 ALG5 AMOT AMOTL2 ANK3 ANKFY1 ANKH ANKRA2 ANKRD2 ANKRD46 ANO1 ANTXR1 ANXA11 AOPEP APBB2 APP AQP3 ARAP3 ARHGDIB ARHGEF16 ARHGEF7 ARID5B ARL4D ARL8B ARPP19 ARVCF ASAP1 ASB6 ASPRV1 ASS1 ATAD1 ATE1 ATF3 ATN1 ATP1B1 ATP5F1D ATP5MG ATP6V0A1 ATP6V1C2 ATP6V1E1 AURKA AUTS2 AXL B4GALT4 BAG5 BAIAP2 BASP1 BAX BBOX1 BBX BCAR1 BCAR3 BCKDHA BCL11A BCL2L1 BCL3 BCL7A BHLHE40 BIRC3 BMAL1 BMP7 BNC1 BPGM BTBD2 BTG2 BUB1B C2CD2 C3orf52 CA12 CADM4 CALD1 CAMK1D CAMK2B CAMK2G CAMSAP1 CAPN1 CARD10 CARD19 CARS1 CASC3 CASP3 CASQ2 CASTOR2 CAV1 CAV2 CAVIN1 CBL CBLC CBX5 CCDC12 CCN1 CCN4 CCNF CCNG1 CD109 CD200 CD44 CD46 CD68 CD82 CD99L2 CDC25C CDC42EP1 CDC42EP3 CDC7 CDCA7 CDH3 CDH4 CDHR1 CDK2AP2 CDKN1A CDKN2D CDS2 CDT1 CEBPA CEBPG CELSR2 CENPA CENPT CEP85 CFAP20 CFLAR CHRNB1 CHST15 CHST3 CIB2 CIDEA CIDEB CISH CIT CKAP2 CKB CLBA1 CLCA2 CLDN4 CLTB COL16A1 COL18A1 COL4A2 COL7A1 COLGALT1 COMMD9 COQ4 CORO1C CPT2 CRAT CREB3L2 CRIP1 CRIP2 CRY1 CSF1 CSF2 CSF3 CSNK1G1 CSRP1 CSRP2 CTBP1 CTDSPL CTNNAL1 CTNND1 CTSH CXCL2 CYP2S1 CYP4F3 CYSTM1 DAP DAPP1 DCAF8 DCPS DCTN2 DCXR DDB2 DDHD1 DDHD2 DDR1 DDX49 DDX52 DDX59 DEDD2 DEGS2 DENND2B DESI1 DFFB DGKA DGLUCY DHRS1 DHX32 DLG5 DMPK DMTN DMXL1 DNAAF1 DNAJB1 DNM1L DNMT1 DNPH1 DOCK1 DOLPP1 DPP8 DPY30 DRAM1 DSC2 DSC3 DSP DST DTNB DUSP14 DUSP3 DUSP6 DUSP7 DYRK1A DYRK3 E2F3 ECI2 ECM1 EDC4 EDEM1 EDN2 EFEMP1 EFHD2 EFNA1 EFNB1 EFNB2 EGFR EGR1 EHD1 EHD2 EHD4 EHF EIF2S1 EIF3G EIF4A1 EIF4E3 ELF3 ELOVL6 EMB EMC3 EMC7 EMP2 ENAH ENC1 ENDOD1 EP400 EPAS1 EPB41L2 EPB41L5 EPHA2 EPN3 EPPK1 EPS15L1 EPS8 ERAL1 ERBB3 ERC1 EREG ERF ERO1B ERRFI1 ESRP1 ESS2 ETS1 ETV4 EVL EXOC4 EXOSC4 EXOSC7 EXOSC8 EXTL3 EZH2 EZR F12 F2R FABP4 FABP5 FADS1 FADS2 FAH FAM107B FAM110A FAM162A FAM222B FAM234B FANCE FANCI FARP1 FAS FASTKD4 FBLIM1 FBLN1 FBN2 FBP2 FBXW7 FDXR FEM1B FEN1 FEZ1 FGFBP1 FGFR2 FGFR3 FHL2 FHOD3 FJX1 FKBP10 FLNA FLNB FLOT2 FLVCR2 FNDC3A FOLR1 FOSL1 FOXO1 FOXO3 FRMD4B FRMD8 FSCN1 FSTL3 FTL FUCA1 FXYD2 FXYD3 FXYD5 FZD6 GAA GABPB1 GADD45A GAK GALNT10 GALT GAS6 GAS7 GATB GATC GBE1 GCOM1 GET3 GGA2 GGACT GJB4 GJB5 GLG1 GLIS2 GMNN GMPR GNA12 GNA15 GNAI2 GNAQ GNG12 GNPTAB GNS GOLGA4 GPAA1 GPBP1L1 GPC1 GPC6 GPR87 GRAMD2B GRAMD4 GRB10 GRB7 GRINA GRK2 GRK5 GRK6 GRN GRPEL2 GSDMA GSDMC GSR GSTZ1 GTPBP1 GYS1 H4C8 HADHB HAGH HAS3 HAUS4 HAUS7 HDLBP HERPUD1 HEXIM1 HIGD1A HIPK2 HIVEP2 HJURP HK1 HM13 HMMR HNRNPDL HOMER2 HOMER3 HOXC13 HPCAL1 HR HRAS HRNR HS6ST1 HSD17B12 HTRA1 HTT ICAM1 IDH3G IER5 IFFO2 IFNGR2 IGFBP2 IGSF9 IL1A IL1B IL36B IL4R IL6R INAVA INHBA INPP5D INSIG2 INTS7 IP6K1 IQSEC1 IRF1 IRF6 IRS2 ISG15 ISG20 ISYNA1 ITGA3 ITGA5 ITGA6 ITGB2 ITGB3BP ITGB4 ITGB5 ITGB6 ITPK1 ITPKB ITPR3 JAG1 JAG2 JMJD6 JUP KAT2A KATNB1 KCNN4 KCTD1 KCTD11 KCTD12 KCTD20 KDM3A KDM4B KDM6A KEAP1 KIAA0930 KIF13A KIF23 KIFC3 KLF3 KLHDC8A KLHL2 KLK6 KRT1 KRT13 KRT14 KRT15 KRT16 KRT17 KRT7 KRT77 KRT8 KRT80 LACTB LAD1 LAMA3 LAMB1 LAMB3 LAMC2 LAMP1 LAPTM5 LASP1 LBH LBR LCE1B LCE1D LDLRAP1 LGALS3BP LIF LIMA1 LIMK2 LIN9 LIPG LLGL2 LNX1 LOXL1 LPIN1 LPP LPXN LRATD1 LRIG1 LRP1 LRP4 LRPAP1 LRRC1 LRRC8C LRRK1 LSM14B LTB4R LTB4R2 LTBP1 LTBP2 LUZP1 LYNX1 LYPD3 LYST MAD1L1 MANBA MAP2 MAP2K3 MAP3K20 MAP3K6 MAP4K3 MAP7 MAPK6 MAPKBP1 MARK4 MAX MBP MCM4 MCM5 ME1 MED16 MED24 MED4 MET METTL8 MFAP5 MFSD6 MICAL2 MINDY3 MISP MLH1 MLLT11 MLXIP MMAB MMP10 MMP14 MOB2 MOCOS MORN4 MPHOSPH9 MRM3 MRPL1 MS4A10 MSH2 MT1E MTHFD2 MTMR1 MTSS1 MXD1 MYBBP1A MYO10 MYO1D MYO5A NACC2 NASP NAV2 NCAPD2 NCK2 NCOA3 NCOA4 NCOR2 NDE1 NDRG2 NDUFV1 NEBL NECTIN1 NEDD4 NEDD4L NF2 NFIB NFYC NGF NGLY1 NID1 NINJ1 NKAIN1 NKIRAS2 NLE1 NMI NMRK1 NMT1 NOP53 NPC1 NPNT NRBP2 NRP1 NRP2 NT5C2 NT5DC2 NUCKS1 NUDCD3 NUDT14 NUMA1 NUP93 NUPR1 NUTF2 NXN OAS3 OLR1 OPLAH ORC1 ORMDL3 OSBPL2 OSMR OSTF1 P3H4 PA2G4 PACSIN2 PALLD PALMD PANK1 PANX1 PARD3 PARD6B PARD6G PARN PARP12 PATZ1 PBX3 PBXIP1 PC PCBP2 PCBP3 PCBP4 PCCA PCDH7 PCDHGC4 PDCD4 PDGFC PDIA6 PDPK1 PDPN PEA15 PEMT PEX16 PFKFB3 PFKP PGAP4 PGPEP1 PHC2 PHF20 PHGDH PHTF2 PI4K2A PITPNC1 PITPNM1 PITPNM2 PKMYT1 PKP2 PKP3 PKP4 PLA2G15 PLAAT3 PLAT PLAU PLAUR PLD1 PLD3 PLEK2 PLEKHA5 PLEKHA7 PLK2 PLK3 PLOD1 PLXNA1 PLXNA2 PMAIP1 PMEPA1 PML PMM1 PNPLA3 POGLUT1 POLDIP3 POLR3G POU3F1 PPDPF PPFIBP2 PPL PPM1D PPP1R14C PPP5C PPRC1 PRC1 PRDM1 PRDM5 PRIM2 PRKAB1 PRKCZ PRKD2 PRNP PROCR PROM2 PROS1 PRUNE1 PRXL2A PSAP PSAT1 PSMD3 PSPH PSRC1 PSTPIP2 PTBP1 PTCH1 PTDSS2 PTEN PTGFRN PTGS2 PTK2B PTPN1 PTPN13 PTPRE PTPRF PTTG1 PTTG1IP PUS1 PUS10 PXMP2 PXN PYCARD PYGL RAB11FIP5 RAB15 RAB38 RABGAP1L RACGAP1 RALA RALBP1 RANGAP1 RAP2B RAPGEF3 RARG RASL11B RB1 RBFOX2 RBM47 RBMS1 RBP2 RBPMS RCAN1 RCOR3 RELL1 RER1 RETREG3 RFC3 RGS16 RGS20 RGS3 RHOB RHOC RIN1 RIN2 RIOK3 RIPK4 RIPOR1 RNF141 RNF19B RNF220 RNF38 ROBO1 RPL10 RPS27L RPS6KA1 RPS6KC1 RRAS2 RRM2 RRP12 RTKN RUNX1 RUNX2 RXRA RYK S100A14 S100A3 S100A4 SACK1F SACK1G SAE1 SAMD4A SAMD8 SAR1A SAV1 SCHIP1 SCMH1 SCNN1B SDC1 SEC14L1 SEC14L2 SEC61A1 SEL1L SEMA3C SEMA3F SENP3 SERPINB11 SERPINB5 SERPINE1 SERPINF1 SESN1 SETD4 SF3B6 SFMBT2 SFN SFRP1 SGK1 SGMS1 SH3BGRL3 SH3BP4 SH3BP5 SH3GLB2 SH3TC1 SHC1 SHMT2 SIKE1 SIRPA SIVA1 SLC12A4 SLC1A4 SLC1A5 SLC20A1 SLC22A23 SLC23A2 SLC26A2 SLC27A2 SLC27A4 SLC29A1 SLC29A2 SLC2A1 SLC2A9 SLC35A2 SLC35D1 SLC38A2 SLC39A6 SLC41A3 SLC44A1 SLC48A1 SLC5A1 SLC5A3 SLC6A6 SLC7A11 SLC7A5 SLC7A6 SLC9A1 SLC9A8 SLIT2 SMAD3 SMAD5 SMAD7 SMARCA2 SMARCB1 SMG5 SMPDL3A SMTN SMYD2 SNCA SOCS3 SORBS1 SORCS2 SORL1 SORT1 SOWAHC SOX15 SPARC SPATS2 SPATS2L SPINT2 SPNS2 SPRED2 SPRR1A SPRY4 SPSB1 SREBF2 SREK1IP1 SRF SRGAP3 ST3GAL3 ST3GAL5 ST6GAL1 ST6GALNAC2 STARD4 STAT1 STAT3 STAU2 STC2 STIM1 STK10 STK16 STK24 STK39 STMN1 STOM STX6 STXBP1 SUGCT SULT1A1 SUN2 SUPT4H1 SURF4 SWAP70 SYNE2 SYNGR1 SYNJ2 SYNRG SYT8 SYTL1 TACC2 TACC3 TAF11 TAGLN2 TBC1D8 TBCD TBL1XR1 TCF25 TEAD2 TEAD3 TEAD4 TEF TES TFAM TGFA TGFB1 TGFB1I1 TGFB3 TGFBI TGM1 THBS1 TIMM22 TIMP3 TIPE1 TIPIN TJAP1 TJP2 TK1 TK2 TKT TM7SF2 TMEM131L TMEM135 TMEM140 TMEM216 TMEM230 TMEM267 TMEM268 TMEM40 TMEM45A TMIGD1 TNC TNFAIP2 TNFRSF10B TNFRSF18 TNFRSF1A TNFSF9 TNIP1 TNK2 TNKS2 TNNT2 TOP1 TOP1MT TP63 TP73 TPM1 TPM4 TPST1 TRAF3IP2 TRAF4 TRAIP TREX2 TRIAP1 TRIM29 TRIP12 TRIP13 TRPV4 TSC2 TSKU TSPAN1 TSPAN14 TTLL1 TUBA4A TUBB TULP4 TXN2 TXNDC17 TXNDC5 TXNIP TXNRD1 TYMS TYW1 U2AF2 UAP1 UBAP2L UBE2D2 UBE2F UBE4A UBL3 UBQLN2 UBR1 UBTD1 UCK2 ULK1 ULK2 UNC5B UPP1 UQCC1 USP2 USP4 UTP25 VANGL1 VAV3 VDR VGLL4 VPS28 VPS33B VRK1 VSNL1 WARS1 WASL WDR1 WNT4 WNT7A WNT7B WWC1 WWP1 WWTR1 XDH XPC XPNPEP1 XPO6 YARS1 YIPF3 YKT6 YWHAG ZCCHC3 ZCCHC8 ZDHHC14 ZDHHC3 ZDHHC7 ZGPAT ZMAT3 ZMAT5 ZMIZ2 ZMYND8 ZNF219 ZNF281 ZNF385A ZNF394 ZNF704 ZNRF2 ZWILCH
Column: supp_gks389_nar-00712-v-2012-File016.xlsx-MK_filtered_1213-hgGene_Symbol
Caption: Supplementary Data

Genes (963): ABAT ABCA1 ABCA3 ABCC2 ABCD3 ABCD4 ABCG1 ABHD6 ABR ACER2 ACOT11 ACOT7 ACP2 ACSL1 ACTA2 ACTG2 ACTN1 ACYP2 ADAM12 ADAM8 ADCY9 ADGRG1 ADH7 ADORA2B AFF1 AGAP1 AGO2 AGRN AGRP AHNAK AIFM1 AKAP12 AKT2 AKTIP ALCAM ALDH1A3 ALDH4A1 ALDH7A1 ALG5 AMOT AMOTL2 ANK1 ANK3 ANKFY1 ANKRA2 ANKRD2 ANKRD46 ANO1 ANTXR1 ANXA11 APBB2 APP AQP3 ARAP3 ARHGDIB ARHGEF16 ARHGEF7 ARID5B ARL4D ARL8B ARPP19 ARVCF ASAP1 ASB6 ASS1 ATAD1 ATE1 ATF3 ATN1 ATP1B1 ATP5F1D ATP5MG ATP6V0A1 ATP6V1C2 ATP6V1E1 AURKA AUTS2 AXL B4GALT4 BAG5 BAIAP2 BASP1 BAX BBOX1 BBX BCAR1 BCAR3 BCKDHA BCL11A BCL2L1 BCL3 BCL7A BHLHE40 BIRC3 BMAL1 BMP7 BNC1 BPGM BTBD2 BTG2 BUB1B CADM4 CALD1 CAMK1D CAMK2B CAMK2G CAMSAP1 CAPN1 CARD10 CARS1 CASC3 CASP3 CASQ2 CAV1 CAV2 CAVIN1 CBL CBLC CBX5 CCDC12 CCN1 CCN4 CCNF CCNG1 CD109 CD200 CD44 CD46 CD68 CD82 CD99L2 CDC25C CDC42EP1 CDC42EP3 CDC7 CDCA7 CDH3 CDH4 CDHR1 CDK2AP2 CDKN1A CDKN2D CDS2 CDT1 CEBPA CEBPG CELSR2 CENPA CEP85 CFLAR CHRNB1 CHST3 CIB2 CIDEA CIDEB CISH CIT CKAP2 CKB CLCA2 CLDN4 CLTB COL16A1 COL18A1 COL4A2 COL7A1 COLGALT1 COMMD9 COQ4 CORO1C CPT2 CRAT CREB3L2 CRIP1 CRIP2 CRY1 CSF1 CSF2 CSF3 CSNK1G1 CSRP1 CSRP2 CTBP1 CTDSPL CTNNAL1 CTNND1 CTSH CXCL1 CYP2S1 DAP DAPP1 DCAF8 DCPS DCTN2 DCXR DDB2 DDHD1 DDHD2 DDR1 DDX49 DDX52 DDX59 DEDD2 DEGS2 DENND2B DFFB DGKA DHRS1 DHX32 DLG5 DMPK DMXL1 DNAAF1 DNAJB1 DNM1L DNMT1 DOCK1 DOLPP1 DPP8 DSC2 DSC3 DSP DST DTNB DUSP14 DUSP3 DUSP6 DYRK1A DYRK3 E2F3 ECI2 ECM1 EDEM1 EDN2 EFEMP1 EFHD2 EFNA1 EFNB1 EFNB2 EGFR EGR1 EHD1 EHD2 EHD4 EHF EIF2S1 EIF3G EIF4A1 EIF4E3 ELF3 ELOVL6 EMB EMC3 EMP2 ENAH ENC1 ENDOD1 EP400 EPAS1 EPHA2 EPN3 EPPK1 EPS15L1 EPS8 ERAL1 ERBB3 ERC1 EREG ERF ERO1B ERRFI1 ESRP1 ETS1 ETV4 EVL EXOC4 EXOSC4 EXOSC7 EXOSC8 EXTL3 EZH2 EZR F12 F2R FABP4 FABP5 FADS1 FADS2 FAH FANCE FARP1 FAS FASTKD4 FBLIM1 FBLN1 FBP2 FBXW7 FDXR FEM1B FEN1 FEZ1 FGFBP1 FGFR2 FGFR3 FHL2 FHOD3 FJX1 FKBP10 FLNA FLNB FLOT2 FNDC3A FOLR1 FOSL1 FOXO1 FOXO3 FRMD4B FSCN1 FSTL3 FUCA1 FXYD2 FXYD3 FXYD5 FZD6 GAA GADD45A GAK GALNT10 GALT GAS6 GAS7 GATB GBE1 GET3 GGA2 GJB4 GJB5 GLG1 GLIS2 GMNN GMPR GNA12 GNA15 GNAI2 GNAQ GNG12 GNPTAB GNS GOLGA4 GPAA1 GPBP1L1 GPC1 GPC6 GPR87 GRAMD2B GRB10 GRB7 GRINA GRK2 GRK5 GRK6 GRN GRPEL2 GSDMA GSDMC GSR GSTZ1 GTPBP1 GYS1 H4C8 HADHB HAGH HAS3 HDLBP HERPUD1 HEXIM1 HIGD1A HIPK2 HIVEP2 HK1 HM13 HMMR HNRNPDL HOMER2 HOMER3 HOXC13 HPCAL1 HR HRAS HRNR HS6ST1 HSD17B12 HTRA1 ICAM1 IDH3G IER5 IFNGR2 IGFBP2 IGSF9 IL1A IL1B IL36B IL4R IL6R INHBA INPP5D INSIG2 INTS7 IP6K1 IQSEC1 IRF1 IRF6 IRS2 ISG20 ISYNA1 ITGA3 ITGA5 ITGA6 ITGB2 ITGB3BP ITGB4 ITGB5 ITGB6 ITPK1 ITPKB ITPR3 JAG1 JAG2 JMJD6 JUP KAT2A KATNB1 KCNN4 KCTD1 KCTD11 KCTD12 KDM3A KDM4B KDM6A KEAP1 KIF13A KIF23 KIFC3 KLF3 KLHDC8A KLHL2 KLK6 LACTB LAD1 LAMB3 LAMC2 LAMP1 LAPTM5 LASP1 LBH LBR LDLRAP1 LGALS3BP LGALS7 LIF LIMA1 LIMK2 LIN9 LIPG LLGL2 LNX1 LOXL1 LPIN1 LPP LPXN LRIG1 LRP1 LRP4 LRPAP1 LRRC1 LRRC8C LRRK1 LSM14B LTB4R LTBP1 LTBP2 LUZP1 LYNX1 LYPD3 LYST MAD1L1 MANBA MAP2K3 MAP3K6 MAPK6 MAPKBP1 MARK4 MAX MBP MCM4 MCM5 MED16 MED24 MED4 MET METTL8 MFAP5 MICAL2 MLH1 MLLT11 MLXIP MMAB MMP10 MMP14 MOCOS MPHOSPH9 MRM3 MRPL1 MS4A10 MSH2 MT2A MTHFD2 MTMR1 MTSS1 MXD1 MYBBP1A MYO10 MYO1D MYO5A NACC2 NASP NCK2 NCOA3 NCOR2 NDE1 NDRG2 NDUFV1 NEBL NECTIN1 NEDD4 NEDD4L NF2 NFIB NFYC NGF NGLY1 NID1 NINJ1 NKIRAS2 NLE1 NMI NMT1 NOP53 NPC1 NPNT NRBP2 NRP1 NRP2 NT5C2 NT5DC2 NUCKS1 NUDCD3 NUDT14 NUMA1 NUP93 NUPR1 NUTF2 NXN OAS3 OLR1 OPLAH ORC1 ORMDL3 OSBPL2 OSMR OSTF1 PA2G4 PALLD PALMD PANK1 PANX1 PARD3 PARD6B PARD6G PARN PARP12 PBX3 PCBP2 PCBP3 PCBP4 PCCA PCDH7 PDGFC PDIA6 PDPK1 PDPN PEA15 PEMT PEX16 PFKFB3 PFKP PGPEP1 PHC2 PHF20 PHTF2 PI4K2A PITPNC1 PITPNM1 PITPNM2 PKMYT1 PKP2 PKP3 PKP4 PLA2G15 PLAAT3 PLAT PLAU PLAUR PLD1 PLD3 PLEK2 PLEKHA5 PLEKHA7 PLK2 PLK3 PLOD1 PLXNA1 PLXNA2 PMAIP1 PMEPA1 PML PMM1 PNPLA3 POLDIP3 POLR3G POU3F1 PPFIBP2 PPL PPM1D PPP1R14C PPP5C PPRC1 PRC1 PRDM1 PRDM5 PRIM2 PRKAB1 PRKCZ PRKD2 PRNP PROCR PROM2 PROS1 PRUNE1 PSAP PSAT1 PSMD3 PSPH PSRC1 PSTPIP2 PTBP1 PTCH1 PTDSS2 PTEN PTGFRN PTGS2 PTK2B PTPN1 PTPN13 PTPRE PTPRF PTTG1 PTTG1IP PUS1 PXMP2 PXN PYCARD PYGL RAB11FIP5 RAB15 RAB38 RABGAP1L RACGAP1 RALA RALBP1 RANGAP1 RAP2B RAPGEF3 RARG RASL11B RB1 RBFOX2 RBMS1 RBP2 RBPMS RCAN1 RCOR3 RER1 RFC3 RGS16 RGS20 RGS3 RHOB RHOC RIN1 RIN2 RIOK3 RIPK4 RNF141 RNF19B RNF38 ROBO1 RPL10 RPS27L RPS6KA1 RPS6KC1 RRAS2 RRM2 RTKN RUNX1 RUNX2 RXRA RYK S100A14 S100A3 S100A4 SAE1 SAMD8 SAR1A SAV1 SCHIP1 SCMH1 SCNN1B SDC1 SEC14L1 SEC14L2 SEC61A1 SEMA3C SEMA3F SENP3 SERPINB11 SERPINB5 SERPINE1 SERPINF1 SESN1 SETD4 SFMBT2 SFN SFRP1 SGK1 SGMS1 SH3BGRL3 SH3BP4 SH3BP5 SH3GLB2 SH3TC1 SHC1 SHMT2 SIRPA SIVA1 SLC12A4 SLC1A4 SLC1A5 SLC20A1 SLC23A2 SLC26A2 SLC27A2 SLC27A4 SLC29A1 SLC29A2 SLC2A1 SLC2A9 SLC35A2 SLC35D1 SLC38A2 SLC39A6 SLC41A3 SLC44A1 SLC5A1 SLC5A3 SLC6A6 SLC7A11 SLC7A5 SLC7A6 SLC9A1 SLC9A8 SLIT2 SMAD3 SMAD5 SMAD7 SMARCA2 SMARCB1 SMG5 SMPDL3A SMTN SMYD2 SNCA SOCS3 SORBS1 SORCS2 SORL1 SORT1 SOX15 SPARC SPATS2 SPINT2 SPRED2 SPRR1A SPRY4 SPSB1 SREBF2 SRF SRGAP3 ST3GAL3 ST3GAL5 ST6GAL1 ST6GALNAC2 STARD4 STAT1 STAT3 STAU2 STC2 STIM1 STK10 STK16 STK24 STK39 STMN1 STOM STX6 STXBP1 SULT1A1 SUN2 SURF4 SWAP70 SYNE2 SYNGR1 SYNJ2 SYNRG SYT8 SYTL1 TACC2 TACC3 TAF11 TAGLN2 TBC1D8 TBCD TBL1XR1 TCF25 TEAD2 TEAD3 TEAD4 TEF TES TFAM TGFA TGFB1 TGFB1I1 TGFB3 TGFBI TGM1 TIMM22 TIMP3 TIPE1 TIPIN TJAP1 TJP2 TK1 TK2 TKT TM7SF2 TMEM135 TMEM40 TMEM45A TMIGD1 TNC TNFAIP2 TNFRSF10B TNFRSF18 TNFRSF1A TNFSF9 TNIP1 TNK2 TNKS2 TNNT2 TOP1 TOP1MT TPM1 TPM4 TPST1 TRAF3IP2 TRAF4 TRAIP TREX2 TRIAP1 TRIM29 TRIP12 TRIP13 TRPV4 TSC2 TSKU TSPAN1 TSPAN14 TTLL1 TUBA4B TUBB TULP4 TXN2 TXNDC17 TXNDC5 TXNIP TXNRD1 TYMS TYW1 U2AF2 UBAP2L UBE2D2 UBE2F UBE4A UBL3 UBQLN2 UBR1 UBTD1 UCK2 ULK1 ULK2 UNC5B UPP1 USP2 USP4 VANGL1 VAV3 VDR VGLL4 VPS28 VPS33B VRK1 VSNL1 WARS1 WASL WDR1 WNT4 WNT7A WNT7B WWC1 WWP1 WWTR1 XDH XPC XPNPEP1 XPO6 YARS1 YIPF3 YKT6 YWHAG ZCCHC3 ZCCHC8 ZDHHC14 ZDHHC3 ZDHHC7 ZGPAT ZMAT3 ZMAT5 ZMYND8 ZNF219 ZNF385A ZNRF2 ZWILCH
Column: supp_gks389_nar-00712-v-2012-File016.xlsx-MK_filtered_1213-Gene_Symbol_1
Caption: Supplementary Data

Genes (158): ABR ACOT7 ACSL1 ACTA2 ADORA2B AKTIP ALDH1A3 ALDH4A1 AQP3 ASS1 ATP6V0A1 BMAL1 BNC1 BTG2 BUB1B CAV1 CCN1 CCNF CENPA CKB CLCA2 COL4A2 CREB3L2 CRY1 CSNK1G1 CSRP2 CTDSPL DENND2B DGKA DSC3 DST DUSP3 DUSP6 EFNB1 EFNB2 ERC1 ETV4 FABP5 FAS FBLN1 FBXW7 FEN1 FGFR2 FGFR3 FJX1 FLOT2 FOXO3 FRMD4B FXYD3 FZD6 GAA GADD45A GBE1 GNA15 GRAMD2B HIPK2 HMMR HOMER2 HRAS IL1A IL6R INPP5D IRF6 ITGA6 ITGB4 ITGB6 ITPKB KCNN4 KIF23 LAMB3 LPIN1 LRP1 LRRC1 LTB4R MARK4 MBP MLH1 MYO1D NACC2 NEDD4L NT5C2 NUPR1 NXN OPLAH PA2G4 PCCA PFKP PLAU PLD3 PLEK2 PMEPA1 PML POLR3G PPL PRNP PROS1 PSTPIP2 PTEN PTGS2 PTTG1IP RACGAP1 RB1 RCAN1 RGS3 RIN1 RIN2 RNF19B ROBO1 S100A4 SCMH1 SEC14L1 SEC14L2 SERPINE1 SESN1 SFN SFRP1 SHMT2 SLC1A4 SLC20A1 SLC23A2 SLC2A1 SLC2A9 SLC35D1 SLC7A5 SMARCA2 SMPDL3A SORL1 SORT1 SOX15 STMN1 STOM STX6 TACC3 TBC1D8 TBL1XR1 TEAD4 TES TGFA TGFB1 TGFB1I1 TGFBI TIMP3 TM7SF2 TNC TNFSF9 TNIP1 TNK2 TPM1 TRAF4 TRIP13 TXNRD1 UCK2 VANGL1 VDR VSNL1 WASL XDH ZWILCH
Column: supp_gks389_nar-00712-v-2012-File016.xlsx-MK_filtered_174-Gene_Symbol_1
Caption: Supplementary Data

Paper: PMC3424553 (part 4 of 4)
